Paper: PMC4889076
Gene lists read by software from the paper's tables and supplementary files (Rummagene). Names were converted to human gene symbols, whatever the organism studied; row order is not kept.

Column: pone.0150079.s005.xlsx-Tabelle1-Gene; pone.0150079.s004.xlsx-Tabelle1-GENE
Caption: S4 and **S5**  Relative frequency of predicted damaging variants in the 29 genes analyzed.The variants have been predicted as damaging by at least 2 out 3 in silico prediction softwares (MUTATION TASTER, SIFT, POLYPHEN2). Kbp, kilobasepair.(XLSX)  Click here for additional data file
Genes (28): A2M LRRTM3 APH1B ADAM17 ADAM9 GPR3 ECE2 LYZ CTSD NCSTN IDE BACE2 CTSB BACE1 MMP3 MME CST3 ADAM10 SORL1 APBA1 TTR KLK6 APLP1 MEP1B ACE ECE1 PLAT LRP1

Column: pone.0150079.s002.xlsx-Tabelle1-GENE; pone.0150079.s003.xlsx-Tabelle1-GENE
Caption: **S2 Table**  Coding variants detected in APP-Aß metabolism genes in our study.Aa, aminoacid; OR, odds ratio; CI, confidence interval.(XLSX)  Click here for additional data file
Genes (29): MEP1B NCSTN ADAM10 SORL1 APLP1 TTR LRRTM3 CST3 KLK6 ACE IDE ECE1 LRP1 BACE1 MME BACE2 CTSD PSENEN ADAM9 A2M APBA1 APH1B CTSB PLAT ECE2 ADAM17 LYZ MMP3 GPR3

Column: pone.0150079.s001.docx-0-GENE
Caption: **S1 Table**  List of the 29 genes selected in our study.(DOCX)  Click here for additional data file
Genes (26): ACE BACE2 BACE1 KLK6 CTSD MEP1B CTSB CST3 SORL1 PLAT ADAM17 ECE1 GPR3 IDE ECE2 LRRTM3 ADAM9 LRP1 TTR MMP3 APLP1 LYZ A2M ADAM10 APH1B NCSTN
